Paper: PMC8031731
Gene lists read by software from the paper's tables and supplementary files (Rummagene). Names were converted to human gene symbols, whatever the organism studied; row order is not kept.

Column: NIHMS1678407-supplement-Data_S2.xlsx-Original-ADSL; NIHMS1678407-supplement-Data_S2.xlsx-Dependent-Predictor_Cleaned-Dependent_Gene; NIHMS1678407-supplement-Data_S1.xlsx-Data_S1-Dependent_Gene
Caption: we again found that DDPs were enriched in cancer related pathways (Figure 3 and **Data S2**)
Genes (15): ADSL, BRAF, FCGR2B, FERMT1, FOXA1, HNF1B, MDM4, PAX8, PRMT5, RAB15, SMARCA2, SOX10, STRN4, TXNDC17, ZEB2

Column: NIHMS1678407-supplement-Data_S2.xlsx-Original-CAPN8
Caption: we again found that DDPs were enriched in cancer related pathways (Figure 3 and **Data S2**)
Genes (1007): A2M, A4GALT, AARS2, ABCA3, ABCA6, ABCA9, ABCB4, ABCB5, ABCB9, ABCC3, ABCC6, ABHD6, ABL2, ACAN, ACOT7, ACP5, ACSL1, ACSL3, ACSS1, ACTN2, ACTR3C, ACVR1, ADAM23, ADAMTS17, ADAP2, ADCY1, ADGRA2, ADK, AFAP1L1, AGA, AGAP3, AGK, AGPAT1, AIG1, AJUBA, AKAP5, ALK, ALOXE3, ALS2CL, ALX1, AMPD3, ANGPTL1, ANGPTL2, ANKRD28, ANKRD30B, ANKRD33B, ANKRD44, ANKRD46, ANKRD54, ANO9, ANXA5, ANXA7, AP1M2, AP1S1, AP1S2, APOBEC3C, APOD, ARAP3, ARHGAP15, ARHGAP27, ARHGAP31, ARHGEF11, ARHGEF16, ARHGEF38, ARMC9, ARNT2, ARPC1B, ARRDC1, ARSB, ART3, ASB2, ASB9, ASH2L, ASPA, ASS1, ATG101, ATOX1, ATP10B, ATP1A1, ATP6V0A4, ATP6V1B2, ATP6V1E1, ATP6V1F, ATP8B1, AVPI1, AXL, B3GALT2, B4GALT6, BACE2, BAMBI, BBS5, BCAS3, BCAS4, BCHE, BCL2A1, BECN1, BEST1, BFAR, BIN3, BIRC3, BMAL2, BMX, BNC2, BNIP2, BOK, BORCS8, BTBD19, BTBD3, BTD, BTN2A2, C10orf90, C11orf24, C19orf33, C3AR1, C3orf70, C4orf36, C4orf54, C6orf132, C9orf152, CA8, CABLES1, CADM1, CALU, CAMK1D, CAMK2G, CAMKK2, CAMSAP3, CAPN3, CAPN9, CASQ2, CASZ1, CATSPER3, CATSPERB, CAVIN2, CAVIN3, CBR3, CCDC6, CCDC85C, CCDC88B, CCDC88C, CD200, CD63, CD96, CDC42SE2, CDCP1, CDH19, CDK2AP1, CDK5, CDK5R1, CDKN1A, CDR2L, CEACAM19, CEBPA, CEBPG, CELF2, CENATAC, CENPV, CEP85L, CES4A, CFAP263, CFAP418, CFAP52, CGB1, CGB5, CGB7, CGNL1, CHAMP1, CHDH, CHL1, CHMP4C, CHPT1, CHRNA6, CHST10, CHST15, CHST2, CHST6, CILK1, CITED1, CLCN7, CLDN7, CLDN9, CLIC3, CLSTN3, CLU, CMIP, CMTM4, CMTM5, CNKSR1, CNN2, CNP, CNRIP1, CNST, COL15A1, COL19A1, COL25A1, COL5A3, COL9A3, CPB2, CPEB1, CPN1, CPOX, CPQ, CRABP2, CRACR2B, CRB3, CREB3L2, CREBL2, CRHBP, CRISPLD1, CRTAP, CRYBG2, CSPG4, CTHRC1, CTLA4, CTNNB1, CTSF, CTSK, CTTNBP2, CTXND1, CUBN, CXorf65, CYB5R3, CYP27A1, CYP2S1, CYP7B1, CYREN, DAAM2, DAB1, DAB2, DACT1, DACT3, DCT, DDAH1, DDR2, DENND1C, DENND3, DGKG, DGKI, DIPK1C, DIRAS1, DKK3, DLG5, DLX1, DNAH5, DNAH9, DNAJC11, DOCK10, DOCK7, DOK7, DSC2, DSE, DSP, DSTYK, DUOX1, DUSP10, DUSP15, DUSP4, DUSP6, DYNC1I1, DYNLT1, DZIP1L, ECM1, EDEM1, EDN1, EDN2, EDNRB, EGFR, EGR3, ELF3, ELFN2, EMP3, EN2, ENG, ENOX1, ENPP2, ENTHD1, ENTPD2, ENTPD6, ENTPD8, EPAS1, EPB41L3, EPB41L4B, EPCAM, EPHA3, EPHB2, ERBB3, ERLN, ESRP2, ETS1, ETV1, ETV3, ETV4, ETV5, EVI2A, EVPL, EXOSC4, EXPH5, EXTL1, EZR, F2RL1, FA2H, FAAH2, FABP7, FAM167B, FAM180B, FAM241B, FAM47E, FAM78B, FAM89A, FARP2, FAXDC2, FBXL7, FBXO34, FBXO7, FCGR2A, FCGR2B, FCGR2C, FCMR, FCRLA, FCRLB, FDXR, FERMT1, FGD6, FGF7, FGFBP2, FHIP1A, FILIP1L, FKBP1A, FKBP1C, FLT1, FMN1, FMN2, FMNL2, FMNL3, FN1, FNTB, FOLH1, FOSL1, FOXA1, FOXD3, FOXRED2, FREM1, FRMD5, FSCN2, FYN, GADD45G, GAS1, GAS2L3, GASK1B, GHR, GJA3, GJB1, GJC3, GLIS2, GLMP, GLRX2, GLS2, GNG12, GNG2, GNG7, GNPTAB, GOLGA7B, GOLPH3L, GPAT4, GPM6B, GPNMB, GPR137B, GPR19, GPR3, GPR39, GPR55, GPRC5C, GPRC5D, GPRIN2, GPSM3, GRAMD2A, GRAP2, GRB7, GREB1, GRHL3, GRIK2, GRTP1, GSDMB, GSE1, GSN, GSTO1, GXYLT2, GYPC, GZMB, HDAC7, HES4, HES6, HEXA, HEY1, HEY2, HEYL, HGD, HID1, HINFP, HLA-DMB, HLA-DPB1, HMCN1, HMG20B, HMSD, HOOK1, HOXD12, HOXD13, HOXD8, HPS4, HPS5, HSD11B2, HSPA6, HTR1D, IFFO1, IFI16, IFNGR2, IFT81, IGF2R, IGSF11, IGSF3, IGSF8, IGSF9, IKBIP, IL15RA, IL16, IL18, IL1RAP, IL24, IL4I1, IL4R, IMMP2L, INPP4B, INPP5F, IQANK1, IRF4, IRS2, ITGA3, ITGA4, ITGA9, ITGB3, ITGB4, ITGB8, ITIH5, ITIH6, ITM2C, ITPKB, JAG2, JUP, KANK1, KAT2B, KCNA2, KCNJ10, KCNK1, KCNK6, KCTD15, KHDC1, KHDRBS3, KIAA1549L, KIAA1671, KIF3C, KIF6, KIRREL1, KLF15, KLF9, KLHDC9, KLHL21, KLHL38, KREMEN1, KRT18, KRT19, KRT27, KRT7, KRT8, LAMA1, LAMA3, LAMA4, LAMA5, LAMC2, LAMP2, LARGE1, LARGE2, LCP2, LCTL, LDLRAD3, LDOC1, LEF1, LGALS3, LGI3, LHFPL2, LHFPL6, LIPG, LMF2, LONRF2, LOXL1, LOXL3, LPXN, LRAT, LRPAP1, LRRC58, LRRC61, LRRC63, LRRK2, LSAMP, LSR, LUM, LURAP1, LYPD1, LYST, LZTS1, MAD1L1, MAD2L1BP, MAF, MAFF, MALL, MAP3K11, MAP3K21, MAP3K8, MAPK13, MAPK15, MAPKBP1, MARCKSL1, MARK2, MARVELD2, MBP, MCC, MCOLN2, MCU, MDFIC, ME3, MEF2C, MEGF10, MELTF, MEST, METRN, MEX3C, MFGE8, MFSD12, MGAM2, MGAT5, MIA, MICAL2, MICAL3, MIEF1, MIMS1, MIMS2, MISP, MITF, MLANA, MLIP, MLPH, MMP14, MMP16, MMP17, MMP8, MOCS1, MOSMO, MPP7, MPPED2, MPZ, MRGPRX3, MRGPRX4, MRO, MROH9, MSC, MST1R, MT2A, MTAP, MTPN, MUC1, MXI1, MYO5A, MYO5B, MYO5C, MYO6, MYO9B, MYOF, MYORG, MYOZ2, NCALD, NCF2, NCK2, NEBL, NES, NFKBIA, NGEF, NGFR, NHSL1, NHSL3, NLGN1, NMU, NOXA1, NR4A1, NR4A3, NRARP, NRP2, NSUN7, NT5C2, NT5DC3, NUAK2, NUP62CL, NXNL2, OAF, OCIAD2, OCLN, OLIG1, OLIG2, OPHN1, OPN1SW, OPRD1, OSBPL1A, OSTM1, P2RX6, P2RX7, P2RY2, P4HTM, PACS2, PACSIN2, PAG1, PARD6B, PARD6G, PARVB, PATJ, PATZ1, PAWR, PAX3, PAX8, PBX1, PCBD1, PCBD2, PCBP4, PCDHGC3, PDE10A, PDLIM1, PDXP, PDZRN3, PEX13, PEX26, PFKFB1, PFKFB4, PHACTR1, PHYHIP, PI15, PIEZO2, PIK3IP1, PIM1, PIP4P2, PIR, PITX1, PKIG, PKNOX2, PKP2, PKP3, PLA1A, PLA2G4A, PLAT, PLAU, PLCD3, PLEKHA4, PLEKHA6, PLEKHO2, PLOD1, PLOD3, PLP1, PLPP4, PLXNB3, PMP2, PMP22, PNLIPRP3, PNPLA3, POLR2F, POLR3G, POMGNT1, POMP, POPDC1, POPDC3, POU3F2, PPA1, PPARGC1A, PPL, PPM1F, PPP1R13L, PPP1R18, PPP1R3G, PPP2R2D, PPT2, PRAME, PRDM7, PREX1, PRKAR1A, PRKAR2B, PRKCD, PRKCI, PRKD1, PRKD3, PRNP, PROB1, PROC, PROS1, PRR7, PRSS33, PRTFDC1, PSAP, PSD4, PSEN1, PSEN2, PSMB4, PSMB9, PSMD6, PTBP3, PTCRA, PTGR3, PTPN6, PTPRZ1, PXMP2, PYGB, QDPR, RAB27A, RAB34, RAB38, RAB3B, RAB3IP, RAB4B, RAB5C, RAB7A, RASA3, RASSF6, RASSF7, RASSF8, RBBP8NL, RCAN1, RCE1, RCVRN, RENBP, RFFL, RFTN2, RGR, RHOD, RHOJ, RHOQ, RHOV, RNF125, RNF14, RNF144A, RNF182, ROPN1, ROPN1B, RPH3AL, RPL22L1, RPS27L, RRAGD, RRAS2, RSPRY1, RXRG, S100B, S1PR2, SACM1L, SAMM50, SASH1, SBK3, SCARA5, SCARB1, SCARB2, SCARF2, SCNN1A, SCRG1, SDC3, SDCBP, SELENBP1, SELENON, SEMA3F, SEMA6A, SERPINE2, SETD3, SETDB2, SFN, SFRP1, SFTPC, SGCA, SGCD, SGK1, SGMS1, SGMS2, SGPL1, SH2D4A, SH3GLB2, SH3RF2, SH3TC2, SHANK2, SHC4, SHISA4, SHROOM2, SHROOM3, SHROOM4, SIDT1, SIPA1L3, SIRPA, SKIC8, SLAMF9, SLC12A6, SLC16A14, SLC16A4, SLC16A6, SLC18A1, SLC1A4, SLC23A2, SLC25A4, SLC26A2, SLC26A4, SLC26A6, SLC27A1, SLC27A2, SLC29A2, SLC2A8, SLC35B2, SLC35B4, SLC35F1, SLC37A3, SLC3A1, SLC43A3, SLC45A2, SLC5A4, SLC5A9, SLC6A15, SLC6A8, SLITRK2, SMARCA4, SMCO2, SMIM29, SMPD1, SMYD1, SNAI2, SNCA, SNRPB2, SNX10, SNX30, SORBS1, SORCS1, SOWAHB, SOWAHD, SOX10, SOX5, SOX8, SOX9, SP6, SPARC, SPART, SPATA13, SPATA32, SPATA6, SPDEF, SPINT2, SPRED1, SPRED2, SPRY2, SPRY4, SRGAP2B, SRGAP2C, SRPX, SRRD, SSH1, SSX1, ST3GAL4, ST3GAL5, ST3GAL6, ST6GAL1, ST6GALNAC2, ST6GALNAC3, ST8SIA1, STAT4, STEAP1B, STK10, STK32A, STK32B, STKLD1, STXBP1, STYK1, SUSD1, SUSD4, SYN3, SYNM, SYT14, SYTL1, SYTL3, TAMALIN, TANC1, TANGO2, TBC1D10A, TBC1D2, TBC1D30, TBC1D7, TBX2, TCFL5, TEKTIP1, TESMIN, TF, TFPT, THEM4, TIGD4, TIMM50, TIMMDC1, TIMP2, TIMP3, TJP1, TMC5, TMCC1, TMEM170A, TMEM184A, TMEM192, TMEM201, TMEM216, TMEM229B, TMEM238, TMEM25, TMEM37, TMEM64, TMPRSS5, TMTC2, TMX4, TNFAIP6, TNFRSF10A, TNFRSF10D, TNFRSF12A, TNFRSF14, TNFRSF19, TNFRSF25, TOMM7, TOP6BL, TOR1AIP1, TOR4A, TP53RK, TRAF3IP2, TRAF4, TRIB2, TRIM2, TRIM51, TRIM63, TRIM9, TRMU, TRPM3, TRPM8, TRPV2, TSNAX, TSPAN15, TSPAN4, TSTD1, TTC39A, TTC6, TTC7A, TTC9, TTL, TTLL4, TTYH2, TUBA4A, TUBB2A, TUBB6, TUFT1, TYR, TYRO3, TYRP1, UAP1L1, UBL3, UBXN8, UCN2, ULBP1, UNC80, UPP1, USP4, VAT1, VEZT, VGF, VIM, VMA12, VWA7, VXN, WDPCP, WDR91, WIPF1, WIPI1, WNT3, WNT7B, WWC1, WWTR1, XYLB, ZBTB7B, ZC3H12A, ZC3H13, ZC3H7A, ZC3HC1, ZCCHC17, ZCCHC24, ZDHHC2, ZEB2, ZFHX3, ZFYVE16, ZNF165, ZNF24, ZNF33A, ZNF33B, ZNF48, ZNF552, ZNF563, ZNF620, ZNF654, ZNF697, ZNHIT1, ZNRF1, ZSCAN31

Column: NIHMS1678407-supplement-Data_S2.xlsx-Dependent-Predictor_Cleaned-Dependent_Predictor
Caption: we again found that DDPs were enriched in cancer related pathways (Figure 3 and **Data S2**)
Genes (1022): A2M, A4GALT, AARS2, ABCA3, ABCA6, ABCA9, ABCB4, ABCB5, ABCB9, ABCC3, ABCC6, ABHD6, ABL2, ACAN, ACOT7, ACP5, ACSL1, ACSL3, ACSS1, ACTN2, ACTR3C, ACVR1, ADAM23, ADAMTS17, ADAP2, ADCY1, ADGRA2, ADK, AFAP1L1, AGA, AGAP3, AGK, AGPAT1, AIG1, AJUBA, AKAP5, ALK, ALOXE3, ALS2CL, ALX1, AMPD3, ANGPTL1, ANGPTL2, ANKRD28, ANKRD30B, ANKRD33B, ANKRD44, ANKRD46, ANKRD54, ANO9, ANXA5, ANXA7, AP1M2, AP1S1, AP1S2, APOBEC3C, APOD, ARAP3, ARHGAP15, ARHGAP27, ARHGAP31, ARHGEF11, ARHGEF16, ARHGEF38, ARMC9, ARNT2, ARPC1B, ARRDC1, ARSB, ART3, ASB2, ASB9, ASH2L, ASPA, ASS1, ATG101, ATOX1, ATP10B, ATP1A1, ATP2C2, ATP6V0A4, ATP6V1B1, ATP6V1B2, ATP6V1E1, ATP6V1F, ATP8B1, AVPI1, AXL, B3GALT2, B4GALT6, BACE2, BAMBI, BBS5, BCAS3, BCAS4, BCHE, BCL2A1, BECN1, BEST1, BFAR, BIN3, BIRC3, BMAL2, BMX, BNC2, BNIP2, BOK, BORCS8, BTBD19, BTBD3, BTD, BTN2A2, C10orf90, C11orf24, C19orf33, C3AR1, C3orf70, C4orf36, C4orf54, C6orf132, C9orf152, CA8, CABLES1, CADM1, CALU, CAMK1D, CAMK2G, CAMKK2, CAMSAP3, CAPN3, CAPN8, CAPN9, CASQ2, CASZ1, CATSPER3, CATSPERB, CAVIN2, CAVIN3, CBR3, CCDC6, CCDC85C, CCDC88B, CCDC88C, CD200, CD63, CD96, CDC42SE2, CDCP1, CDH19, CDK2AP1, CDK5, CDK5R1, CDKN1A, CDR2L, CEACAM19, CEBPA, CEBPG, CELF2, CENATAC, CENPV, CEP85L, CES4A, CFAP263, CFAP418, CFAP52, CGB1, CGB5, CGB7, CGNL1, CHAMP1, CHDH, CHL1, CHMP4C, CHPT1, CHRNA6, CHST10, CHST15, CHST2, CHST6, CILK1, CITED1, CLCN7, CLDN7, CLDN9, CLIC3, CLSTN3, CLU, CMIP, CMTM4, CMTM5, CNKSR1, CNN2, CNP, CNRIP1, CNST, COL15A1, COL19A1, COL25A1, COL5A3, COL9A3, CPB2, CPEB1, CPN1, CPOX, CPQ, CRABP2, CRACR2B, CRB3, CREB3L2, CREBL2, CRHBP, CRISPLD1, CRTAP, CRYBG2, CSPG4, CTHRC1, CTLA4, CTNNB1, CTSF, CTSK, CTTNBP2, CTXND1, CUBN, CXorf65, CYB5R3, CYP27A1, CYP2S1, CYP7B1, CYREN, DAAM2, DAB1, DAB2, DACT1, DACT3, DCT, DDAH1, DDR2, DENND1C, DENND3, DGKG, DGKI, DIPK1C, DIRAS1, DKK3, DLG5, DLX1, DNAH5, DNAH9, DNAJC11, DOCK10, DOCK7, DOK7, DSC2, DSE, DSP, DSTYK, DUOX1, DUSP10, DUSP15, DUSP4, DUSP6, DYNC1I1, DYNLT1, DZIP1L, ECM1, EDEM1, EDN1, EDN2, EDNRB, EGFR, EGR3, ELF3, ELFN2, EMP3, EN2, ENG, ENOX1, ENPP2, ENTHD1, ENTPD2, ENTPD6, ENTPD8, EPAS1, EPB41L3, EPB41L4B, EPCAM, EPHA3, EPHB2, ERBB3, ERLN, ESRP2, ETS1, ETV1, ETV3, ETV4, ETV5, EVI2A, EVPL, EXOSC4, EXPH5, EXTL1, EZR, F2RL1, FA2H, FAAH2, FABP7, FAM167B, FAM180B, FAM241B, FAM47E, FAM78B, FAM89A, FARP2, FAXDC2, FBXL7, FBXO34, FBXO7, FCGR2A, FCGR2B, FCGR2C, FCMR, FCRLA, FCRLB, FDXR, FERMT1, FGD6, FGF7, FGFBP2, FHIP1A, FILIP1L, FKBP1A, FKBP1C, FLT1, FMN1, FMN2, FMNL2, FMNL3, FN1, FNTB, FOLH1, FOSL1, FOXA1, FOXD3, FOXRED2, FREM1, FRMD5, FSCN2, FYN, GADD45G, GAS1, GAS2L3, GASK1B, GDNF, GHR, GJA3, GJB1, GJC3, GLIS2, GLMP, GLRX2, GLS2, GNG12, GNG2, GNG7, GNPTAB, GOLGA7B, GOLPH3L, GPAT4, GPM6B, GPNMB, GPR137B, GPR158, GPR19, GPR3, GPR39, GPR55, GPRC5C, GPRC5D, GPRIN2, GPSM3, GRAMD2A, GRAP2, GRB7, GREB1, GRHL3, GRIK2, GRTP1, GSDMB, GSE1, GSN, GSTO1, GXYLT2, GYPC, GZMB, HDAC7, HES4, HES6, HEXA, HEY1, HEY2, HEYL, HGD, HID1, HINFP, HLA-DMB, HLA-DPB1, HMCN1, HMG20B, HMSD, HOOK1, HOXD12, HOXD13, HOXD8, HPS4, HPS5, HSD11B2, HSPA6, HTR1D, IFFO1, IFI16, IFNGR2, IFT81, IGF2R, IGSF11, IGSF3, IGSF8, IGSF9, IKBIP, IL15RA, IL16, IL18, IL1RAP, IL24, IL4I1, IL4R, IMMP2L, INPP4B, INPP5F, IQANK1, IRF4, IRS2, ITGA3, ITGA4, ITGA9, ITGB3, ITGB4, ITGB8, ITIH5, ITIH6, ITM2C, ITPKB, JAG2, JUP, KANK1, KAT2B, KCNA2, KCNJ10, KCNK1, KCNK6, KCTD15, KHDC1, KHDRBS3, KIAA1549L, KIAA1671, KIF3C, KIF6, KIRREL1, KLF15, KLF9, KLHDC9, KLHL21, KLHL38, KREMEN1, KRT18, KRT19, KRT27, KRT7, KRT8, LAMA1, LAMA3, LAMA4, LAMA5, LAMC2, LAMP2, LARGE1, LARGE2, LBX2, LCP2, LCTL, LDLRAD3, LDOC1, LEF1, LGALS3, LGI3, LHFPL2, LHFPL3, LHFPL6, LIPG, LMF2, LONRF2, LOXL1, LOXL3, LPXN, LRAT, LRPAP1, LRRC58, LRRC61, LRRC63, LRRK2, LSAMP, LSR, LUM, LURAP1, LYPD1, LYST, LZTS1, MAD1L1, MAD2L1BP, MAF, MAFF, MAGI2, MALL, MAP3K11, MAP3K21, MAP3K8, MAPK13, MAPK15, MAPKBP1, MARCKSL1, MARK2, MARVELD2, MBP, MCC, MCOLN2, MCU, MDFIC, ME3, MEF2C, MEGF10, MELTF, MEST, METRN, MEX3C, MFGE8, MFSD12, MGAM2, MGAT5, MIA, MICAL2, MICAL3, MIEF1, MIMS1, MIMS2, MISP, MITF, MLANA, MLIP, MLPH, MMP14, MMP16, MMP17, MMP8, MOCS1, MOSMO, MPP7, MPPED2, MPZ, MRGPRX3, MRGPRX4, MRO, MROH9, MSC, MST1R, MT2A, MTAP, MTARC1, MTPN, MUC1, MXI1, MYO5A, MYO5B, MYO5C, MYO6, MYO9B, MYOF, MYORG, MYOZ2, NCALD, NCF2, NCK2, NEBL, NES, NFIA, NFKBIA, NGEF, NGFR, NHSL1, NHSL3, NLGN1, NMU, NOXA1, NR4A1, NR4A3, NRARP, NRP2, NSUN7, NT5C2, NT5DC3, NUAK2, NUP62CL, NXNL2, OAF, OCIAD2, OCLN, OLIG1, OLIG2, OPHN1, OPN1SW, OPRD1, OSBPL1A, OSTM1, P2RX6, P2RX7, P2RY2, P4HTM, PACS2, PACSIN2, PAG1, PARD6B, PARD6G, PARVB, PATJ, PATZ1, PAWR, PAX3, PAX8, PBX1, PCBD1, PCBD2, PCBP4, PCDHGC3, PDE10A, PDLIM1, PDXP, PDZRN3, PEX13, PEX26, PFKFB1, PFKFB4, PHACTR1, PHYHIP, PI15, PIEZO2, PIK3IP1, PIM1, PIP4P2, PIR, PITX1, PKIG, PKNOX2, PKP2, PKP3, PLA1A, PLA2G4A, PLAT, PLAU, PLCD3, PLEKHA4, PLEKHA6, PLEKHO2, PLOD1, PLOD3, PLP1, PLPP4, PLXNB3, PMP2, PMP22, PNLIPRP3, PNPLA3, POLR2F, POLR3G, POMGNT1, POMP, POPDC1, POPDC3, POU3F2, PPA1, PPARGC1A, PPL, PPM1F, PPP1R13L, PPP1R18, PPP1R26, PPP1R3G, PPP2R2D, PPT2, PRAME, PRDM7, PREX1, PRKAR1A, PRKAR2B, PRKCD, PRKCI, PRKD1, PRKD3, PRNP, PROB1, PROC, PROS1, PRR7, PRSS33, PRTFDC1, PSAP, PSD4, PSEN1, PSEN2, PSMB4, PSMB9, PSMD6, PTBP3, PTCRA, PTGR3, PTPN6, PTPRZ1, PXMP2, PYGB, QDPR, RAB27A, RAB34, RAB38, RAB3B, RAB3IP, RAB4B, RAB5C, RAB7A, RASA3, RASSF6, RASSF7, RASSF8, RBBP8NL, RCAN1, RCE1, RCVRN, RENBP, RFFL, RFTN2, RGR, RHOD, RHOJ, RHOQ, RHOV, RNF125, RNF14, RNF144A, RNF182, ROPN1, ROPN1B, RPH3AL, RPL22L1, RPS27L, RRAGD, RRAS2, RSPRY1, RXRG, S100B, S1PR2, SACM1L, SAMM50, SASH1, SBK3, SCARA5, SCARB1, SCARB2, SCARF2, SCNN1A, SCRG1, SDC3, SDCBP, SELENBP1, SELENON, SEMA3F, SEMA6A, SEPTIN9, SERPINE2, SETD3, SETDB2, SFN, SFRP1, SFTPC, SGCA, SGCD, SGK1, SGMS1, SGMS2, SGPL1, SH2D4A, SH3GLB2, SH3RF2, SH3TC2, SHANK2, SHC4, SHISA4, SHROOM2, SHROOM3, SHROOM4, SIDT1, SIPA1L3, SIRPA, SKIC8, SLAMF9, SLC12A6, SLC16A1, SLC16A14, SLC16A4, SLC16A6, SLC18A1, SLC1A4, SLC23A2, SLC25A4, SLC26A2, SLC26A4, SLC26A6, SLC27A1, SLC27A2, SLC29A2, SLC2A8, SLC35B2, SLC35B4, SLC35F1, SLC37A3, SLC3A1, SLC43A3, SLC45A2, SLC5A4, SLC5A9, SLC6A15, SLC6A8, SLITRK2, SMARCA4, SMCO2, SMIM29, SMPD1, SMYD1, SNAI2, SNCA, SNRPB2, SNX10, SNX30, SORBS1, SORCS1, SOWAHB, SOWAHD, SOX10, SOX5, SOX8, SOX9, SP6, SPARC, SPART, SPATA13, SPATA32, SPATA6, SPDEF, SPINT2, SPRED1, SPRED2, SPRY2, SPRY4, SRGAP2B, SRGAP2C, SRPX, SRRD, SSH1, SSX1, ST3GAL4, ST3GAL5, ST3GAL6, ST6GAL1, ST6GALNAC2, ST6GALNAC3, ST8SIA1, STAT4, STEAP1B, STK10, STK32A, STK32B, STKLD1, STXBP1, STYK1, SUSD1, SUSD4, SYN3, SYNM, SYT14, SYTL1, SYTL3, TAMALIN, TANC1, TANGO2, TBC1D10A, TBC1D2, TBC1D30, TBC1D7, TBX2, TCFL5, TEKTIP1, TESMIN, TF, TFPT, THEM4, TIGD4, TIMM50, TIMMDC1, TIMP2, TIMP3, TJP1, TMC5, TMCC1, TMEM170A, TMEM184A, TMEM192, TMEM201, TMEM216, TMEM229B, TMEM238, TMEM25, TMEM37, TMEM64, TMPRSS5, TMTC2, TMX4, TNFAIP6, TNFRSF10A, TNFRSF10D, TNFRSF12A, TNFRSF14, TNFRSF19, TNFRSF25, TOMM7, TOP6BL, TOR1AIP1, TOR4A, TP53RK, TRAF3IP2, TRAF4, TRIB2, TRIM2, TRIM51, TRIM63, TRIM9, TRMU, TRPM3, TRPM8, TRPV2, TSNAX, TSPAN15, TSPAN4, TSTD1, TTC28, TTC39A, TTC6, TTC7A, TTC9, TTL, TTLL4, TTYH2, TUBA4A, TUBB2A, TUBB6, TUFT1, TYR, TYRO3, TYRP1, UAP1L1, UBL3, UBXN8, UCN2, ULBP1, UNC80, UPP1, USP4, VAT1, VEZT, VGF, VIM, VMA12, VWA7, VXN, WDPCP, WDR91, WIPF1, WIPI1, WNT3, WNT7B, WWC1, WWTR1, XYLB, ZBTB7B, ZC3H12A, ZC3H13, ZC3H7A, ZC3HC1, ZCCHC17, ZCCHC24, ZDHHC2, ZEB1, ZEB2, ZFHX3, ZFYVE16, ZNF165, ZNF24, ZNF33A, ZNF33B, ZNF48, ZNF552, ZNF563, ZNF620, ZNF654, ZNF697, ZNHIT1, ZNRF1, ZSCAN31

Column: NIHMS1678407-supplement-Data_S1.xlsx-Data_S1-Dependent_Predictor
Caption: dependencies, their predictive genes, and the relationship between predictor and dependency is provided in **Data S1**
Genes (867): A2M, A4GALT, ABCA3, ABCA6, ABCA9, ABCB4, ABCB5, ABCC3, ABCC6, ABL2, ACAN, ACOT7, ACP5, ACSL1, ACSL3, ACSS1, ACTR3C, ADAM23, ADAMTS17, ADAP2, ADCY1, ADK, AFAP1L1, AGA, AIG1, AJUBA, AKAP5, ALOXE3, ALS2CL, ALX1, AMPD3, ANGPTL1, ANGPTL2, ANKRD28, ANKRD30B, ANKRD33B, ANKRD44, ANKRD54, ANO9, ANXA5, AP1M2, AP1S2, APOD, ARAP3, ARHGAP15, ARHGAP27, ARHGAP31, ARHGEF11, ARHGEF16, ARHGEF38, ARMC9, ARNT2, ARPC1B, ARRDC1, ARSB, ART3, ASB2, ASB9, ASPA, ASS1, ATOX1, ATP10B, ATP1A1, ATP6V0A4, ATP6V1B2, ATP6V1E1, ATP8B1, AVPI1, AXL, B4GALT6, BACE2, BAMBI, BBS5, BCAS3, BCAS4, BCHE, BCL2A1, BEST1, BFAR, BIN3, BIRC3, BMAL2, BNC2, BOK, BTBD19, BTBD3, BTN2A2, C10orf90, C19orf33, C3AR1, C3orf70, C4orf36, C4orf54, C6orf132, C9orf152, CA8, CABLES1, CADM1, CALU, CAMK1D, CAMK2G, CAMSAP3, CAPN3, CAPN8, CAPN9, CASQ2, CASZ1, CATSPER3, CATSPERB, CAVIN2, CAVIN3, CBR3, CCDC6, CCDC85C, CCDC88B, CCDC88C, CD200, CD63, CD96, CDCP1, CDH19, CDK2AP1, CDK5R1, CDKN1A, CDR2L, CEACAM19, CEBPA, CEBPG, CELF2, CENATAC, CENPV, CEP85L, CES4A, CFAP263, CFAP418, CFAP52, CGB1, CGB5, CGB7, CGNL1, CHDH, CHL1, CHMP4C, CHPT1, CHRNA6, CHST10, CHST15, CHST2, CHST6, CITED1, CLCN7, CLDN7, CLDN9, CLIC3, CLSTN3, CLU, CMIP, CMTM4, CMTM5, CNKSR1, CNN2, CNP, CNRIP1, COL15A1, COL19A1, COL5A3, COL9A3, CPB2, CPEB1, CPN1, CPQ, CRABP2, CRACR2B, CRB3, CREB3L2, CRHBP, CRTAP, CRYBG2, CSPG4, CTHRC1, CTLA4, CTNNB1, CTSF, CTSK, CTTNBP2, CTXND1, CUBN, CXorf65, CYP27A1, CYP2S1, CYP7B1, DAAM2, DAB1, DAB2, DACT3, DCT, DDAH1, DDR2, DENND1C, DENND3, DGKG, DGKI, DIPK1C, DIRAS1, DKK3, DLG5, DLX1, DNAH5, DNAH9, DOCK10, DOK7, DSC2, DSE, DSP, DSTYK, DUOX1, DUSP10, DUSP15, DUSP4, DUSP6, DYNC1I1, DZIP1L, ECM1, EDN1, EDN2, EDNRB, EGFR, EGR3, ELF3, ELFN2, EMP3, EN2, ENG, ENOX1, ENPP2, ENTHD1, ENTPD2, ENTPD6, ENTPD8, EPAS1, EPB41L3, EPB41L4B, EPCAM, EPHA3, EPHB2, ERBB3, ERLN, ESRP2, ETS1, ETV1, ETV4, ETV5, EVI2A, EVPL, EXPH5, EXTL1, EZR, F2RL1, FA2H, FAAH2, FABP7, FAM167B, FAM180B, FAM241B, FAM47E, FAM78B, FAM89A, FARP2, FAXDC2, FBXL7, FBXO7, FCGR2A, FCGR2B, FCGR2C, FCMR, FCRLA, FCRLB, FDXR, FERMT1, FGD6, FGF7, FGFBP2, FHIP1A, FILIP1L, FKBP1A, FKBP1C, FLT1, FMN1, FMN2, FMNL2, FMNL3, FNTB, FOLH1, FOSL1, FOXA1, FOXD3, FREM1, FRMD5, FSCN2, FYN, GADD45G, GAS2L3, GHR, GJA3, GJB1, GJC3, GLIS2, GLMP, GLS2, GNG2, GNG7, GNPTAB, GOLGA7B, GOLPH3L, GPAT4, GPM6B, GPNMB, GPR137B, GPR19, GPR3, GPR39, GPR55, GPRC5C, GPRC5D, GPRIN2, GPSM3, GRAMD2A, GRAP2, GRB7, GREB1, GRHL3, GRIK2, GRTP1, GSDMB, GSE1, GSN, GSTO1, GXYLT2, GYPC, GZMB, HDAC7, HES4, HES6, HEY1, HEY2, HEYL, HGD, HID1, HLA-DMB, HLA-DPB1, HMCN1, HMG20B, HMSD, HOOK1, HOXD12, HPS4, HPS5, HSD11B2, HSPA6, HTR1D, IFFO1, IFI16, IFT81, IGSF11, IGSF3, IGSF8, IGSF9, IKBIP, IL15RA, IL16, IL18, IL1RAP, IL24, IL4I1, IL4R, IMMP2L, INPP4B, INPP5F, IQANK1, IRF4, IRS2, ITGA3, ITGA4, ITGA9, ITGB3, ITGB4, ITGB8, ITIH5, ITIH6, ITM2C, ITPKB, JAG2, JUP, KANK1, KAT2B, KCNJ10, KCNK1, KCNK6, KCTD15, KHDC1, KHDRBS3, KIAA1549L, KIAA1671, KIF3C, KIF6, KIRREL1, KLF15, KLF9, KLHDC9, KLHL21, KLHL38, KREMEN1, KRT18, KRT19, KRT27, KRT7, KRT8, LAMA1, LAMA3, LAMA4, LAMA5, LAMC2, LARGE1, LARGE2, LCP2, LCTL, LDLRAD3, LDOC1, LEF1, LGALS3, LGI3, LHFPL2, LHFPL6, LIPG, LONRF2, LOXL1, LOXL3, LPXN, LRAT, LRRC61, LRRC63, LRRK2, LSAMP, LSR, LURAP1, LYPD1, LYST, LZTS1, MAD2L1BP, MAF, MAFF, MALL, MAP3K21, MAP3K8, MAPK13, MAPK15, MARCKSL1, MARVELD2, MBP, MCC, MCOLN2, MCU, MDFIC, ME3, MEF2C, MEGF10, MELTF, MEST, METRN, MEX3C, MFSD12, MGAM2, MGAT5, MIA, MICAL2, MICAL3, MIEF1, MIMS1, MIMS2, MISP, MITF, MLANA, MLIP, MLPH, MMP14, MMP16, MMP17, MMP8, MOSMO, MPP7, MPZ, MRGPRX3, MRGPRX4, MRO, MROH9, MSC, MST1R, MT2A, MTAP, MUC1, MXI1, MYO5A, MYO5B, MYO5C, MYO6, MYOF, MYORG, MYOZ2, NCALD, NCF2, NCK2, NEBL, NES, NFKBIA, NGEF, NGFR, NHSL1, NHSL3, NLGN1, NMU, NOXA1, NR4A1, NR4A3, NRARP, NRP2, NSUN7, NT5C2, NT5DC3, NUAK2, NUP62CL, NXNL2, OAF, OCIAD2, OCLN, OLIG1, OLIG2, OPHN1, OPN1SW, OPRD1, OSBPL1A, OSTM1, P2RX6, P2RX7, P2RY2, P4HTM, PACS2, PACSIN2, PAG1, PARD6B, PARD6G, PARVB, PATJ, PAWR, PAX3, PAX8, PBX1, PCBD2, PCBP4, PCDHGC3, PDLIM1, PDXP, PDZRN3, PFKFB1, PFKFB4, PHACTR1, PHYHIP, PI15, PIEZO2, PIK3IP1, PIM1, PIP4P2, PIR, PITX1, PKNOX2, PKP2, PKP3, PLA1A, PLA2G4A, PLAT, PLAU, PLCD3, PLEKHA4, PLEKHA6, PLEKHO2, PLOD1, PLOD3, PLP1, PLPP4, PLXNB3, PMP2, PMP22, PNLIPRP3, PNPLA3, POLR2F, POLR3G, POPDC3, POU3F2, PPA1, PPARGC1A, PPL, PPP1R13L, PPP1R18, PPP1R3G, PPT2, PRAME, PRDM7, PRKAR1A, PRKAR2B, PRKCD, PRKCI, PRKD1, PRKD3, PRNP, PROB1, PROC, PROS1, PRR7, PRSS33, PRTFDC1, PSD4, PSEN2, PSMB9, PTBP3, PTCRA, PTPN6, PTPRZ1, PXMP2, PYGB, QDPR, RAB27A, RAB34, RAB38, RAB3B, RAB3IP, RASA3, RASSF6, RASSF7, RBBP8NL, RCAN1, RCVRN, RENBP, RFFL, RFTN2, RGR, RHOD, RHOJ, RHOQ, RHOV, RNF125, RNF144A, RNF182, ROPN1, ROPN1B, RPH3AL, RPL22L1, RPS27L, RRAGD, RRAS2, RXRG, S100B, S1PR2, SASH1, SBK3, SCARA5, SCARB1, SCARF2, SCNN1A, SCRG1, SDC3, SDCBP, SELENBP1, SELENON, SEMA3F, SEMA6A, SERPINE2, SETDB2, SFN, SFRP1, SFTPC, SGCA, SGCD, SGK1, SGMS1, SGMS2, SGPL1, SH2D4A, SH3GLB2, SH3RF2, SH3TC2, SHANK2, SHC4, SHISA4, SHROOM2, SHROOM3, SHROOM4, SIDT1, SIPA1L3, SIRPA, SLAMF9, SLC12A6, SLC16A14, SLC16A6, SLC18A1, SLC1A4, SLC23A2, SLC25A4, SLC26A2, SLC26A4, SLC27A1, SLC27A2, SLC29A2, SLC2A8, SLC35B4, SLC35F1, SLC3A1, SLC43A3, SLC45A2, SLC5A4, SLC6A15, SLC6A8, SLITRK2, SMARCA4, SMCO2, SMIM29, SMYD1, SNAI2, SNCA, SNRPB2, SNX10, SORBS1, SORCS1, SOWAHB, SOWAHD, SOX10, SOX5, SOX8, SOX9, SP6, SPARC, SPART, SPATA32, SPATA6, SPDEF, SPINT2, SPRED1, SPRED2, SPRY2, SPRY4, SRPX, SSH1, SSX1, ST3GAL4, ST3GAL5, ST3GAL6, ST6GAL1, ST6GALNAC2, ST6GALNAC3, ST8SIA1, STAT4, STEAP1B, STK10, STK32A, STK32B, STKLD1, STXBP1, STYK1, SUSD1, SUSD4, SYN3, SYNM, SYT14, SYTL1, SYTL3, TAMALIN, TANGO2, TBC1D10A, TBC1D2, TBC1D30, TBC1D7, TBX2, TEKTIP1, TESMIN, TF, TFPT, THEM4, TIGD4, TIMM50, TIMP2, TIMP3, TJP1, TMC5, TMEM184A, TMEM216, TMEM229B, TMEM238, TMEM25, TMEM37, TMEM64, TMPRSS5, TMTC2, TMX4, TNFRSF10A, TNFRSF10D, TNFRSF12A, TNFRSF14, TNFRSF19, TNFRSF25, TOP6BL, TOR4A, TRAF3IP2, TRIB2, TRIM2, TRIM51, TRIM63, TRIM9, TRPM3, TRPM8, TRPV2, TSPAN15, TSTD1, TTC39A, TTC6, TTC7A, TTC9, TTYH2, TUBA4A, TUBB2A, TUBB6, TUFT1, TYR, TYRO3, TYRP1, UAP1L1, UBL3, UCN2, ULBP1, UPP1, VAT1, VEZT, VGF, VIM, VWA7, VXN, WDR91, WIPF1, WIPI1, WNT3, WNT7B, WWC1, WWTR1, XYLB, ZBTB7B, ZC3H12A, ZC3H13, ZCCHC24, ZDHHC2, ZEB2, ZFYVE16, ZNF165, ZNF33A, ZNF48, ZNF552, ZNF563, ZNF620, ZNF697, ZNRF1, ZSCAN31
